Paper: PMC7700125
Gene lists read by software from the paper's tables and supplementary files (Rummagene). Names were converted to human gene symbols, whatever the organism studied; row order is not kept.

Column: ijms-21-08879.nxml--Old_Name
Caption: (mt-DNA). With the research on MRPs, their names have changed [1], as shown in **Table 1**  Summary of the relationship between abnormal expression of mitochondrial ribosomal proteins and their encoding genes with diseases in recent 5 yearsuL1muL3mbL9muL10muL11mbL12muL13muL15muL16mbL17mbL19mbL21muL23muL24mbL28mbL33mbL34mbL35mbL36mmL37mL38mL39mL40mL42mL43mL44mL46mL47mL50mL51mL52mL54mL64mL66uS2muS5muS7muS11muS12muS14mmS40bS18mbS21mmS22mS23mS34mS37mS39
Genes (42): MRPL16, MRPS12, MRPS34, MRPL11, MRPL19, MRPL21, MRPL3, MRPL9, MRPL39, MRPS21, MRPS22, MRPL10, MRPS23, MRPL17, MRPL44, MRPS5, MRPL38, MRPL13, MRPL1, MRPL52, MRPS2, MRPL40, MRPS14, MRPL35, MRPS11, MRPL34, MRPL23, MRPL50, MRPS7, MRPL43, MRPL37, MRPL24, MRPL51, MRPL28, MRPL54, MRPL33, GADD45GIP1, MRPL15, MRPL47, MRPL46, MRPL42, MRPL36

Column: ijms-21-08879.nxml--New_Name
Genes (47): MRPL24, GADD45GIP1, MRPS12, MRPL40, MRPL23, MRPL36, MRPS21, MRPL44, MRPS7, MRPL33, MRPL28, MRPL51, MRPS11, MRPL42, MRPL19, MRPS18A, MRPL10, MRPL11, MRPL13, MRPL34, MRPL17, CHCHD1, MRPS22, MRPS14, MRPS2, MRPS18C, MRPL50, MRPS18B, MRPL46, MRPL35, MRPL9, MRPL52, MRPL3, MRPS23, MRPS34, MRPL38, MRPL37, PTCD3, MRPL43, MRPL16, MRPL21, MRPL1, MRPL12, MRPL54, MRPL39, MRPS5, MRPL15
